Paper: PMC9163188
Gene lists read by software from the paper's tables and supplementary files (Rummagene). Names were converted to human gene symbols, whatever the organism studied; row order is not kept.

Column: 41389_2022_404_MOESM1_ESM.docx-5-E3GENE
Caption: All assays were performed in triplicates. The primer sequences are listed in Supplementary Table **S1**  supplementary table S1-S6
Genes (61): TAF5, TRIM5, SKP2, RACK1, SOCS3, BRCA1, UBE4B, IRAK1, ZBTB16, SOCS7, CBL, RANBP2, KAT2B, BFAR, CBX4, LNX2, TRIM69, TRPC4AP, MDM2, ZEB2, SYVN1, UBE4A, BIRC7, PML, KATNB1, RING1, TTC3, LITAF, EP300, CBLC, BARD1, SIAH2, TOPORS, SMURF1, RNF7, SIAH1, TNFAIP3, E4F1, HSPA8, MDM4, STUB1, MYCBP2, MALT1, TRIM8, VHL, PPIL2, BIRC3, RNF40, MNAT1, PAFAH1B1, DTX1, CRYAB, XIAP, TRIM33, NEDD4, UBE3C, LNX1, RNF34, TRIM9, UBE2D1, PRKN
